Paper: PMC12005115
Gene lists read by software from the paper's tables and supplementary files (Rummagene). Names were converted to human gene symbols, whatever the organism studied; row order is not kept.

Column: mbc-36-ar42-s003.xls-Supplemental_Dataset_2-Unnamed_0
Genes (81): ABCB6 ADAM9 AMY1A ANXA2 ASS1 ATP1A1 ATP1A3 ATP2A2 ATP6V0D1 ATXN10 CAV1 CAVIN1 CD320 CDH2 CPD CPS1 CSRP1 DNAJC13 DSP ECE1 ENO1 EPHA2 EPPK1 EPRS1 FASN FAT1 FLG2 GAPDH GLG1 GSTP1 HLA-A HLA-C HNRNPD HNRNPDL HNRNPF HNRNPH1 HSPA1A HSPA1B HSPB1 HUWE1 IARS1 IGF2R ITGB1 KRT18 LRPPRC MIF MUC13 MYH9 MYO6 OSMR PDCD6IP PEG10 PIEZO1 PJA2 PLEC PRKDC PRSS3 PSMC2 SCAMP3 SDCBP SEMG1 SLC1A5 SLC25A4 SLC25A5 SLC38A2 SLC39A14 SLC3A2 SQSTM1 STOM TCAF1 TFRC TNFRSF10D TOM1 TRIM25 TTYH3 TUFM UBB UBQLN1 UBQLN2 VMP1 WBP2

Column: mbc-36-ar42-s004.xls-Supplemental_Datatset_3-siRNA_target
Genes (28): ABCD3 AP2A1 ATG14 ATG16L1 ATG5 ATG9A GAN HECW1 NBR1 NEDD4 NEDD4L SNAP25 STING1 TBC1D5 TBK1 TOLLIP TRAF6 TRAPPC8 UBE2N UBE2O UBE2V1 ULK1 USP33 USP7 USP8 VMP1 VPS35 WASHC1
